Paper: PMC8403114
Source: Rummagene, which extracts columns of genes from supplementary tables. Genes are given as human symbols even where the study used another organism, and not in the table's order.

Column: 223_2020_Article_702.nxml--Gene_loci
Caption: (GWLA) has identified several chromosomal regions segregating within large DDH pedigrees. Feldman et al. [5**1**]  Summary of the published genetic associations with DDH17q21.31–17q2213q22UFSPCX3CR1HSPG2ATP2B4GDF5TBX4ASPNIL6TGFB1PAPPA2HOXB9HOXD9DKK1COL1A1UQCC
Genes (15): ATP2B4, CX3CR1, HOXD9, TBX4, UQCC1, TGFB1, UFSP1, DKK1, HSPG2, PAPPA2, ASPN, IL6, COL1A1, HOXB9, GDF5
